Gene lists read by software from the paper's tables and supplementary files (Rummagene). Names were converted to human gene symbols, whatever the organism studied; row order is not kept.

Genes (11): CUL4B GAPDH GATA4 HOXA1 HOXA10 HOXA7 HOXA9 HOXB1 HOXB7 PAX6 POU5F1
Column: 13072_2019_268_MOESM6_ESM.docx-0-Gene
Caption: × 1 cycle; (95 °C, 10 min) × 1 cycle; (95 °C, 15 s; **6**)  Additional file 6: Table S5. RT-PCR primer

Paper: PMC6466687
